Paper: PMC11365936
Source: Rummagene, which extracts columns of genes from supplementary tables. Genes are given as human symbols even where the study used another organism, and not in the table's order.

Column: 41467_2024_51944_MOESM7_ESM.xlsx-Fig2a-well_ID; 41467_2024_51944_MOESM7_ESM.xlsx-Fig2a-well_ID_1
Genes (25): NDUFA2 DIO2 C5 ARHGEF15 F2 CLIC1 C2 C7 PLEKHM1 CD80 F3 F5 ATP5PF MSH5 ACKR2 F7 GPANK1 C3 F8 UBA7 BAG6 C6 MAB21L3 C6orf47 C4A
